Paper: PMC4705905
Gene lists read by software from the paper's tables and supplementary files (Rummagene). Names were converted to human gene symbols, whatever the organism studied; row order is not kept.

Column: main.nxml--Antibody_Specificity
Caption: LPMC and/or PBMC were stained with monoclonal antibodies for DC characterization. **Supplementary Table 1**  Antibodies and Flow Cytometryβ7CCR2CCR4CCR7CCR8CCR9CCR10CD1c (BDCA1)CD3CD11cCD14CD16CD19CD34CD40CD45CD64CD80CD86CD103CD123CD141 (BDCA3)CD172a (SIRPα)CD209 (DC-SIGN)CD303 (BDCA2)CLACX3CR1HLA-DRIFNγIL-4IL-6IL-10IL-17AIL-22ILT3StreptavidinTGFβTLR2TLR4TNFα
Genes (26): ITGAE IL22 TLR2 CCR10 IL17A LILRB4 CCR8 CCR7 CD80 CD14 CD19 IL6 IL10 CCR9 PTPRC CD34 SELPLG CD86 IL4 CD40 IL3RA CCR4 CCR2 TLR4 CX3CR1 FCGR1A
